Paper: PMC3922668
Source: Rummagene, which extracts columns of genes from supplementary tables. Genes are given as human symbols even where the study used another organism, and not in the table's order.

Column: jcmm0015-0796.pdf-2-Primers
Genes (7): CD34 CDH5 GAPDH MCAM PECAM1 POU5F1 PTPRC
